Paper: PMC7083147
Gene lists read by software from the paper's tables and supplementary files (Rummagene). Names were converted to human gene symbols, whatever the organism studied; row order is not kept.

Column: fonc-10-00310.nxml--Mutation_Genes; Table_1.XLSX-Sheet1-Fresh_SYMBOL; Table_1.XLSX-Sheet1-FFPE_SYMBOL
Caption: The concordance rates of gene mutations ranged from 73.8 to 100.0% for all genes (**Table 5**)  Concordance of mutation results between fresh frozen and FFPE tissues, at the gene levelAKT1BRAFCTNNB1DDR2EGFRERBB2ERBB4FBXW7FGFR2KRASMAP2K1NRASPIK3CAPTENSMAD4TP53
Genes (16): AKT1, BRAF, CTNNB1, DDR2, EGFR, ERBB2, ERBB4, FBXW7, FGFR2, KRAS, MAP2K1, NRAS, PIK3CA, PTEN, SMAD4, TP53
